Paper: PMC13726084
Source: Rummagene, which extracts columns of genes from supplementary tables. Genes are given as human symbols even where the study used another organism, and not in the table's order.

Column: 12951_2026_4839_MOESM1_ESM.xlsx-Sham_vs_DOX-KO_name; 12951_2026_4839_MOESM1_ESM.xlsx-Sham_vs_PMPC-KO_name
Genes (144): CD2, DDX60, APOL1, LYPD6B, ACTA1, NPHS1, FABP7, APLNR, KIF4A, ALOXE3, TUFT1, ADAM21, DBP, DMBT1, COLEC10, HASPIN, XCR1, CKAP2, PCYT1A, DPP10, CD83, C1QTNF4, BCL2A1, PTPRN, PAPPA2, GZMA, STAT1, HMGA1, GCGR, S100A8, NRTN, HBQ1, METTL21C, MEFV, CHTF8, ALDH3A1, FOSB, TRIM58, CCNA2, EHF, TECTB, RTKN, CTRL, MELK, GDF15, BATF, CTRB1, TSPAN10, ADAM12, SEZ6, MKI67, CCNB1, RETN, LRRN4, ADRA1D, SNCA, TNNC2, KIF15, AVPR2, MPO, CH25H, GBP2, SOST, P2RY10, C4A, KIF23, PITX2, KIF22, SPAG5, JCHAIN, ALOX15, FOS, KIF18B, DIRAS2, RGS9BP, IGFBPL1, HROB, AKAP5, CIITA, CCNB2, SPOCK1, RYR1, PRDM8, MMP3, CYCS, ASPRV1, CD109, CES2, CCL7, CITED4, STIL, APOD, CENPH, DNAJB13, CYP1A1, NEK2, MMP9, EPB42, CTSE, CBLC, PGLYRP1, CENPI, GBP6, STAG3, TEX11, IRF1, MMP8, TOP2A, ZBTB8A, PKD1L2, CEP55, S100A9, NLRP12, NPPA, IL18BP, APLN, PARPBP, CAMK1, MFAP4, KCNE3, FPR1, ARHGEF39, RAD51AP1, ABCA13, C7, SLC16A4, PNMT, GNRHR, TRIM10, GBP5, MGAM, POSTN, KMO, NTNG1, NRG1, TPX2, FSTL4, CPB1, ACOD1, CYP2F1, LRAT, PAMR1, TTBK2, RBM46

Column: 12951_2026_4839_MOESM1_ESM.xlsx-DOX_vs_PMPC-KO_name
Genes (72): C5, ELOVL2, CFD, AADAC, PLIN1, APOA2, APOC1, PIGR, BHMT, ABCB11, HAAO, TRIM17, WNT1, ALB, NAT8, DMBT1, CYP3A4, CHRNA2, TC2N, CES1, PROZ, CYP11A1, C4A, CYP1A2, LEP, PON1, AFM, CPS1, CCR10, ABCC2, KRT1, PRDM8, HP, TTR, RAB19, DRAXIN, TEX11, C8A, F13B, AQP9, APOA1, SLC35A2, ACOD1, BAAT, JAKMIP1, PAGR1, MMP8, HROB, PKLR, AK9, NAPSA, SMOC1, DMGDH, SRD5A2, RBP4, GYS1, GC, ASGR1, F10, S100A8, CILP, IHH, CPB2, IL17RE, BFAR, MBL2, LRP2, RETN, F2, IPCEF1, S100A9, DHRS9
